Source: Rummagene, which extracts columns of genes from supplementary tables. Genes are given as human symbols even where the study used another organism, and not in the table's order.

Genes (1255): A1BG, A2M, AAK1, ABCB6, ABCG2, ABLIM1, ACAA2, ACACA, ACADVL, ACLY, ACO1, ACO2, ACOT7, ACOX1, ACP2, ACP6, ACTA2, ACTBL2, ACTC1, ACTN1, ACTN2, ACTN4, ACTR2, ACTR3, ACY1, ADAM10, ADAM9, ADAMDEC1, ADD3, ADH5, AFG2B, AGRN, AGT, AHCY, AHNAK, AHNAK2, AHSA1, AHSG, AK1, AKAP12, AKR1A1, AKR1B1, AKR1B10, ALB, ALCAM, ALDH16A1, ALDH18A1, ALDH1A1, ALDH1A2, ALDH5A1, ALDH6A1, ALDH7A1, ALDOA, ALDOB, ALDOC, ANKFY1, ANP32B, ANPEP, ANXA1, ANXA11, ANXA2, ANXA3, ANXA4, ANXA5, ANXA6, ANXA7, AOC3, AP1B1, AP2A1, AP2B1, AP2S1, AP3D1, APAF1, APCS, APEH, APEX1, API5, APMAP, APOA1, APOB, APOC3, APOE, APOM, APOO, ARB2A, ARF1, ARF4, ARFGEF2, ARG1, ARHGAP1, ARHGAP33, ARHGDIA, ARHGEF17, ARHGEF2, ARIH1, ARL6IP5, ARL8A, ARL8B, ARPC1A, ARPC1B, ARPC2, ARPC3, ARPC4, ARPC5, ASNS, ATAD3A, ATAD3B, ATF7IP, ATIC, ATL3, ATP1A1, ATP1B3, ATP2B4, ATP5F1A, ATP5F1B, ATP5PD, ATP6V0D1, ATP6V1A, ATP6V1B2, ATRN, ATXN2L, AUP1, AZGP1, B2M, B4GALT1, BANF1, BASP1, BCAT1, BCKDHA, BCL2L13, BCR, BGN, BLMH, BMP1, BSG, BST1, C1R, C1RL, C1S, C3, C4A, C5, C6orf132, C7, CA1, CA13, CAB39, CACNA2D1, CAD, CALM1, CALML5, CALR, CALU, CAMK2D, CAND1, CANX, CAP1, CAPN1, CAPN2, CAPNS1, CAPZA1, CAPZB, CARS2, CASP12, CASP14, CASP2, CASP6, CAT, CAVIN1, CBARP, CBFB, CBR1, CBR3, CC2D1B, CCDC88B, CCPG1, CCT2, CCT3, CCT4, CCT5, CCT6A, CCT6B, CCT7, CCT8, CD109, CD151, CD248, CD276, CD44, CD46, CD47, CD59, CD63, CD81, CD9, CD99, CDC16, CDC42, CDC5L, CDCP1, CDH13, CDH17, CDIPT, CDS2, CEMIP, CENPH, CFAP36, CFL1, CFL2, CGN, CHMP2A, CHMP4A, CHMP4B, CHORDC1, CIZ1, CKAP4, CKAP5, CLEC11A, CLIC1, CLIC4, CLINT1, CLTA, CLTB, CLTC, CLU, CLUH, CMSS1, CNBP, CNDP1, CNDP2, CNOT3, CNPY2, COASY, COG1, COL12A1, COL14A1, COL15A1, COL18A1, COL1A1, COL1A2, COL3A1, COL4A1, COL4A2, COL5A1, COL5A2, COL6A1, COL6A2, COL6A3, COLGALT1, COMT, COPA, COPB1, COPB2, COQ6, COQ8A, CORO1B, CORO1C, COTL1, COX7A2L, CPB2, CPM, CPNE1, CPNE3, CPQ, CPSF1, CPSF2, CRABP1, CRIP1, CROCC, CRYAB, CRYZ, CS, CSE1L, CSNK2B, CSPG4, CTHRC1, CTNNA1, CTNNB1, CTNND1, CTPS2, CTSB, CTSC, CTSD, CXADR, CYB5R3, CYCS, CYFIP1, DAB2IP, DARS1, DBI, DBN1, DCD, DCLK1, DCN, DCP1B, DDAH2, DDB1, DDX20, DDX21, DDX39A, DDX3X, DDX46, DDX5, DDX54, DECR1, DGAT1, DHRS7, DHX15, DIAPH2, DIP2B, DLST, DNAJA3, DNAJB1, DNMT1, DNPEP, DOCK10, DOCK2, DOCK7, DPM1, DPP4, DPP7, DPYSL2, DPYSL3, DSC1, DSG1, DSP, DSTN, DUS2, DYNC1H1, ECE1, ECM1, EDIL3, EEF1D, EEF1G, EEF2, EFEMP2, EGF, EGFR, EHD1, EHD2, EHD3, EIF2D, EIF2S1, EIF3D, EIF3E, EIF3I, EIF4A1, EIF4A2, EIF4E, ELAC2, ELOA, ELP4, EMILIN1, ENG, ENO1, ENO3, EPB41, EPB41L2, EPB41L3, EPHA2, EPHA4, EPRS1, ERAP1, ERAP2, ERGIC1, ERP29, ERP44, ESYT1, EXOC1, EXOC2, EXOC3L4, EZR, F2, F3, F5, FABP5, FAM3C, FAM50A, FAP, FARP1, FASN, FBLN1, FBLN5, FBN1, FBN2, FCN3, FERMT2, FERMT3, FGA, FGB, FGFR1OP2, FGG, FGR, FHIP2A, FHL2, FKBP10, FKBP1A, FKBP9, FLG2, FLNA, FLNB, FLNC, FLOT1, FLOT2, FN1, FNTA, FOXJ3, FSCN1, FSTL1, FTL, GALE, GALNT2, GANAB, GAPDH, GC, GCC1, GCN1, GDI1, GDI2, GET3, GFM1, GFPT1, GJA1, GLG1, GLIPR2, GLO1, GLUD1, GMPS, GNA11, GNA13, GNAI1, GNAI2, GNAI3, GNAQ, GNAS, GNAZ, GNB1, GNB2, GNG12, GNL3, GNS, GOLIM4, GOT2, GPC1, GPC6, GPCPD1, GPI, GPX1, GPX2, GPX3, GRHPR, GRN, GSN, GSTK1, GSTO1, GSTP1, GTF2I, GTF3C3, GTPBP3, GTPBP6, GUK1, GYG1, H1-5, H4C1, HADHB, HBA1, HBB, HDLBP, HECTD1, HERC2, HEXA, HEXB, HGH1, HIBCH, HINT1, HIVEP1, HIVEP2, HK1, HLA-A, HLA-B, HLA-C, HLA-DRA, HMGA1, HMGB1, HMGB3, HNMT, HNRNPD, HNRNPF, HNRNPK, HNRNPU, HPD, HRNR, HS2ST1, HSD17B4, HSP90AA1, HSP90AB1, HSP90B1, HSPA2, HSPA4, HSPA5, HSPA6, HSPA8, HSPB1, HSPE1, HSPG2, HTRA1, IARS1, IBA57, ICAM1, IDE, IDH1, IGF2R, IGFBP3, IGFBP4, IGFBP5, IGFBP7, IGSF8, ILK, IMMT, IMP4, IMPA1, IMPDH2, IQGAP1, IQGAP2, IRS4, IST1, ISYNA1, ITGA1, ITGA2, ITGA2B, ITGA3, ITGA5, ITGA6, ITGAV, ITGB1, ITGB3, ITGB4, ITGB5, ITIH1, ITIH2, ITIH3, ITM2C, ITSN2, JMY, JUP, KATNAL2, KIAA1671, KIF13B, KIF21B, KIF23, KIF5B, KLF4, KPLCE, KPNB1, KPRP, KRT1, KRT10, KRT13, KRT14, KRT16, KRT17, KRT19, KRT2, KRT20, KRT31, KRT33B, KRT36, KRT4, KRT5, KRT6A, KRT6B, KRT72, KRT73, KRT75, KRT77, KRT78, KRT8, KRT80, KRT82, KRT9, KSR1, L1CAM, L3MBTL3, LAMA1, LAMA4, LAMA5, LAMB1, LAMB2, LAMC1, LAMC2, LAMP1, LAMP2, LAMTOR1, LAMTOR5, LAP3, LARP1, LAS1L, LASP1, LCAT, LCMT2, LCP1, LDHA, LDHAL6B, LDHB, LDHD, LEMD2, LGALS1, LGALS3, LGALS3BP, LGALS7, LIG4, LMAN1, LMAN2, LMNA, LMNB1, LMNB2, LOX, LOXL2, LRBA, LRP1, LRP8, LTA4H, LTBP1, LTBP4, LTF, LUM, MACF1, MAMDC2, MAOA, MAP1B, MAP2K1, MAP3K2, MAP3K6, MAPK15, MARCKS, MARCKSL1, MARK3, MAT2A, MBL2, MCAM, MCCC2, MCM3, MCMBP, MDH1, MDH2, MEAK7, MED11, MED14, MEP1A, MFAP4, MFGE8, MGLL, MGST2, MIEF1, MIF, MKI67, MLYCD, MMAA, MME, MMP14, MMP2, MOS, MOXD1, MPZL1, MRC2, MRPL4, MRPL53, MRPL58, MSN, MTG1, MTPAP, MTR, MVP, MYADM, MYDGF, MYH10, MYH14, MYH9, MYL6, MYL9, MYO1C, MYO1E, MYO6, MYO9B, MYOF, NAGA, NAGK, NANS, NBAS, NBEAL1, NCAPG2, NCKAP1, NCSTN, NECTIN2, NEDD8, NEFL, NF1, NHERF2, NIBAN1, NIBAN2, NID1, NID2, NME2, NNMT, NONO, NOP16, NOTCH3, NPC1, NPEPPS, NPM1, NRAS, NRP1, NSF, NT5E, NUCB1, NUCB2, NUCKS1, NUCLEOLIN, NUDT19, NUDT2, NUP205, NUP54, NUP85, NUP98, NUTF2, OGDH, OLA1, OSTF1, OTUD7B, OXR1, P3H1, P4HA1, P4HA2, P4HB, PADI1, PAFAH1B1, PAFAH1B2, PAM16, PARK7, PARP10, PARP4, PBRM1, PC, PCBP1, PCOLCE, PCYOX1, PDCD6, PDCD6IP, PDGFRB, PDIA3, PDIA4, PDIA6, PDLIM7, PEPD, PFKFB2, PFKL, PFKP, PFN1, PGAM1, PGD, PGK1, PGM1, PGM2, PGRMC2, PHF19, PHGDH, PITRM1, PKM, PKP1, PKP3, PLBD2, PLCB3, PLD3, PLEC, PLIN2, PLOD1, PLOD2, PLOD3, PLPBP, PLS3, PLSCR3, PLXNB2, PMPCA, PNO1, PNPT1, POF1B, POLD1, POLE3, POLR2B, POR, POSTN, POTEF, POTEJ, PPIA, PPIB, PPID, PPIL4, PPP1R12A, PPP4R4, PQBP1, PRAF2, PRC1, PRCP, PRDX1, PRDX2, PRDX3, PRDX4, PRDX6, PREP, PRKAR1A, PRKCI, PRKCSH, PRKRA, PRMT1, PRMT5, PRP4K, PRPF19, PRPF8, PRPS2, PRRC2C, PSAP, PSAT1, PSMA1, PSMA2, PSMA3, PSMA4, PSMA5, PSMA6, PSMA7, PSMB1, PSMB2, PSMB3, PSMB4, PSMB5, PSMB6, PSMB7, PSMB8, PSMC1, PSMC2, PSMC3, PSMC4, PSMC5, PSMC6, PSMD1, PSMD10, PSMD11, PSMD12, PSMD13, PSMD2, PSMD3, PSMD7, PSMD9, PSME3, PTCD3, PTGES2, PTGES3, PTGIS, PTK7, PTMS, PTTG1IP, PTX3, PVR, PWP2, PXDN, PYGB, PZP, QPCT, QPRT, QSOX1, RAB10, RAB13, RAB14, RAB15, RAB18, RAB1A, RAB1B, RAB21, RAB23, RAB24, RAB2A, RAB33B, RAB35, RAB5C, RAB7A, RAB8A, RAB8B, RABGAP1, RABGAP1L, RABL3, RAC1, RACK1, RADIL, RALA, RALB, RAN, RAP1B, RAP2B, RARS1, RASA3, RASAL2, RBM17, RBM22, RBMS2, RBPJ, RCN1, RCN3, RDH14, RELCH, RETSAT, REXO4, RFC3, RFTN1, RHOA, RHOC, RHOG, RIC8B, RNF213, RNF40, RNH1, ROCK1, RP2, RPA3, RPL10, RPL10A, RPL11, RPL12, RPL13, RPL14, RPL15, RPL17, RPL18, RPL18A, RPL21, RPL22, RPL23, RPL24, RPL27, RPL27A, RPL29, RPL3, RPL30, RPL32, RPL34, RPL35A, RPL36, RPL38, RPL4, RPL5, RPL6, RPL7, RPL7A, RPL9, RPLP1, RPLP2, RPN1, RPS10, RPS11, RPS13, RPS14, RPS15A, RPS16, RPS18, RPS2, RPS20, RPS23, RPS24, RPS25, RPS27A, RPS3, RPS3A, RPS4X, RPS5, RPS6, RPS8, RPS9, RPSA, RRAS, RRAS2, RRS1, RTN4, RTRAF, RUVBL1, RUVBL2, S100A10, S100A11, S100A13, S100A14, S100A6, S100A7, S100A8, S100A9, SAE1, SCARB1, SCARB2, SCRN1, SCYL1, SDC4, SDCBP, SDHAF4, SEC13, SEC22B, SEC23A, SEC23IP, SEC31A, SEMG2, SERBP1, SERPINA1, SERPINA7, SERPINB1, SERPINB12, SERPINB4, SERPINB6, SERPINC1, SERPINE1, SERPINE2, SERPINF1, SERPINF2, SERPING1, SERPINH1, SETD2, SF3B3, SFN, SFPQ, SH3BGRL, SH3BGRL3, SHB, SHMT1, SHMT2, SIN3A, SIPA1L3, SKA3, SLC12A4, SLC16A3, SLC1A5, SLC25A3, SLC27A3, SLC2A1, SLC38A2, SLC39A10, SLC39A14, SLC3A2, SLC44A1, SLC44A2, SLC4A4, SLC5A1, SLC7A5, SMAD4, SMARCA2, SMARCA5, SMC3, SMG8, SMU1, SNAP23, SND1, SNRPC, SNRPD1, SNRPD3, SNRPF, SNTB2, SNW1, SNX18, SNX3, SNX8, SOD1, SOD2, SPARC, SPCS3, SPECC1L, SPNS1, SPPL2A, SPTAN1, SPTBN1, SQOR, SRI, SRM, SRP68, SRPRA, SRPRB, SRRT, SRSF3, SRSF7, SRXN1, STARD3NL, STARD9, STIM2, STIP1, STOM, STOML3, STX7, SUGP2, SUGT1, SUPT16H, SUPT5H, SURF4, SWAP70, SYF2, SYMPK, SYPL1, TAGLN, TAGLN2, TALDO1, TAOK2, TBCA, TBCE, TBK1, TBR1, TCAF1, TCIRG1, TCP1, TELO2, TENT4B, TF, TFEC, TFRC, TGFB1I1, TGFBI, TGM2, THBS1, THG1L, THUMPD1, THY1, TIMP1, TIMP2, TKT, TLN1, TLN2, TM9SF2, TM9SF3, TMED10, TMED7, TMED9, TMEM106B, TMEM59, TMSB10, TMSB4X, TNC, TNFRSF10B, TOLLIP, TOP2A, TOP2B, TOR1B, TPBG, TPD52, TPD52L2, TPI1, TPM1, TPM3, TPM4, TPP1, TPR, TPT1, TRAP1, TRAPPC6B, TRIM29, TRIM4, TRIO, TRIP12, TRRAP, TSC1, TSG101, TSPAN3, TSPAN4, TSPAN9, TTYH3, TUBA1A, TUBA3C, TUBA4A, TUBB, TUBB1, TUBB3, TUBB4A, TUBB4B, TUBB6, TUBB8, TUBGCP3, TUFM, TXLNA, TXN, TXNDC17, TXNDC5, TXNL1, TXNRD1, TYMS, UACA, UBA1, UBE2R2, UBE3A, UBE3C, UBR4, UCHL1, UGDH, UGGT1, UGP2, UPF1, UPF2, URB1, URM1, USP11, USP14, USP15, USP5, UTP25, UTRN, UTS2, VAMP7, VAPA, VARS1, VARS2, VASN, VAT1, VAV3, VCAN, VCL, VCP, VDAC1, VDAC2, VIL1, VIM, VPS11, VPS13D, VPS28, VPS33A, VPS35, VPS36, VPS45, VTA1, VTI1B, VTN, VWA8, VWF, WDHD1, WDR1, WDR62, WIPF2, WNT5A, XPNPEP1, XPNPEP3, XPO1, XPO5, XRCC5, XRCC6, YAP1, YBX1, YKT6, YWHAB, YWHAE, YWHAG, YWHAH, YWHAQ, YWHAZ, ZCCHC8, ZFAND6, ZMYM4, ZNF385A, ZPR1
Column: pbio.3000599.s007.xlsx-IR_Exosome_SASP-Unnamed_3
Caption: **S1 Table**  Mass spectrometry quantification for each dataset as separate worksheets in a single excel workbook.(XLSX)  Click here for additional data file

Genes (332): A1BG, A2M, ACLY, ACTA2, ACTBL2, ACTC1, ACTN1, ACTN4, ACTR3, AGRN, AHNAK, ALB, ALCAM, ALDOA, ALDOC, ANXA1, ANXA11, ANXA2, ANXA4, ANXA5, ANXA6, APOM, ARF4, ARPC3, ATP1A1, ATP5F1B, BANF1, BASP1, BSG, C1R, C1RL, C1S, C3, C4A, CALM1, CALML5, CALR, CALU, CCT3, CD44, CD47, CD59, CD63, CD81, CD9, CDC42, CFL1, CFL2, CLTC, CLU, COL12A1, COL1A1, COL1A2, COL3A1, COL4A1, COL5A1, COL5A2, COL6A1, COL6A2, COL6A3, CPA1, CPNE1, CTHRC1, CTNNB1, CTSB, CTSC, DCD, DCN, DSC1, DSG1, DSP, ECE1, ECM1, EDIL3, EEF2, EGFR, EHD2, EIF4A1, EMILIN1, ENO1, ENO3, ERP44, F2, F3, FBLN1, FBN1, FKBP1A, FLG2, FLNA, FLNC, FN1, FSCN1, FSTL1, GANAB, GAPDH, GDI2, GLIPR2, GNA13, GNAI2, GNB1, GNB2, GNG12, GPC1, GPI, GSN, GSTP1, H1-5, H4C1, HBA1, HBB, HEXB, HK1, HLA-A, HLA-B, HRNR, HSP90AA1, HSP90AB1, HSP90B1, HSPA5, HSPA6, HSPA8, HSPB1, HSPG2, ICAM1, IGFBP4, IGFBP5, IGFBP7, ITGA1, ITGA2, ITGA3, ITGAV, ITGB1, ITGB5, ITIH2, JUP, KATNAL2, KPRP, KRT1, KRT10, KRT13, KRT14, KRT16, KRT17, KRT19, KRT2, KRT31, KRT4, KRT5, KRT6A, KRT6B, KRT72, KRT77, KRT78, KRT9, LAMA4, LAMB1, LAMC1, LAMP1, LAMP2, LDHA, LDHAL6B, LDHB, LGALS1, LGALS3BP, LGALS7, LOXL2, LRP1, LRP8, LTF, LUM, MAPK1, MAPK15, MARCKS, MAT2A, MFGE8, MIF, MMP14, MRC2, MSN, MVP, MYH9, MYL6, MYOF, NIBAN2, NID1, NID2, NME2, NOP16, NT5E, NUDT2, P4HB, PAFAH1B1, PCOLCE, PDCD6IP, PDIA3, PDIA4, PFN1, PGAM1, PGK1, PHGDH, PKM, PKP1, PLOD1, PLOD2, PLSCR3, POSTN, POTEE, POTEF, PPIA, PPIB, PRAF2, PRDX1, PRDX4, PRDX6, PRKCSH, PRSS2, PSMA1, PSMA2, PSMA3, PSMA4, PSMA5, PSMA6, PSMA7, PSMB1, PSMB2, PSMB3, PSMB4, PSMB5, PSMB6, PSMC5, PSME3, PTK7, PTX3, PXDN, PYGL, PZP, QSOX1, RAB10, RAB15, RAB1B, RAB33B, RAB35, RAB5C, RAB7A, RAC1, RACK1, RALA, RAN, RAP1A, RAP1B, RCN1, RFTN1, RHOA, RIC8B, RNH1, RPL11, RPL12, RPL18, RPL6, RPL7, RPS13, RPS16, RPS18, RPS2, RPS20, RPS23, RPS27A, RPS3, RPS4X, RPS5, RPS8, RPS9, RRAS, RTN4, S100A10, S100A11, S100A6, S100A7, S100A8, S100A9, SCARB2, SDC4, SDCBP, SERPINF2, SERPINH1, SFN, SLC1A5, SLC2A1, SLC3A2, SOD1, SPARC, SRI, STOM, STOML3, STT3B, TGFBI, TGM2, THBS1, THY1, TIMP1, TIMP2, TKT, TLN1, TNC, TPBG, TPI1, TPM1, TPM4, TRAP1, TSPAN4, TTYH3, TUBA1A, TUBA4A, TUBB, TUBB4B, TUBB6, TUBB8, TXNDC5, UCHL1, UTS2, VAT1, VCAN, VCL, VCP, VIM, VTN, XPNPEP3, YWHAB, YWHAE, YWHAG, YWHAQ, YWHAZ
Column: pbio.3000599.s007.xlsx-RAS_Exosome_SASP-Unnamed_2
Caption: **S1 Table**  Mass spectrometry quantification for each dataset as separate worksheets in a single excel workbook.(XLSX)  Click here for additional data file

Genes (1091): A1BG, A2M, AAAS, AAMDC, AARS1, ACAP1, ACAT2, ACLY, ACO1, ACO2, ACOT7, ACP1, ACTBL2, ACTC1, ACTN1, ACTN2, ACTN4, ACTR1A, ACTR2, ACTR3, ADAM10, ADAM9, ADH5, ADM, AEBP1, AFDN, AFM, AGRN, AHCY, AHNAK, AHSA1, AHSG, AIMP1, AK1, AKAP12, AKR1A1, AKR1B1, AKR1E2, ALB, ALCAM, ALDOA, ALDOC, ALYREF, AMPD2, ANG, ANP32B, ANPEP, ANXA1, ANXA11, ANXA2, ANXA5, ANXA6, AP1M1, AP2A1, AP2B1, AP2M1, AP2S1, APEH, APOC3, APOE, APOM, APP, ARCN1, ARF4, ARHGAP1, ARHGDIA, ARHGEF12, ARHGEF18, ARPC1A, ARPC1B, ARPC2, ARPC3, ARPC4, ARPC5, ARPC5L, ASPH, ATIC, ATOX1, ATP5F1A, ATP5F1B, ATP5F1D, ATP5PO, ATP6AP1, ATP6AP2, ATP6V1A, ATP6V1B2, ATRN, AXL, B2M, B3GAT3, B4GALT1, BAG6, BANF1, BASP1, BCAP31, BCCIP, BCLAF1, BGN, BLVRA, BOLA2, BPTF, BSG, C1QBP, C1R, C1S, C3, C4A, C5, CAB39, CABP7, CACYBP, CALD1, CALM1, CALR, CALU, CAND1, CANT1, CANX, CAP1, CAPG, CAPN1, CAPN2, CAPNS1, CAPRIN1, CAPZA1, CAPZA2, CAPZB, CARHSP1, CARS1, CASP12, CAVIN1, CBR1, CBR3, CBX3, CCAR2, CCDC117, CCDC50, CCDC80, CCN1, CCN2, CCT2, CCT3, CCT4, CCT5, CCT6A, CCT6B, CCT7, CCT8, CD151, CD248, CD44, CD59, CD63, CD81, CD9, CD99, CDC37, CDC42, CDH13, CDH2, CDH6, CDK1, CDO1, CDV3, CFH, CFL1, CFL2, CHID1, CHMP1A, CHMP4A, CHMP4B, CHORDC1, CKAP4, CLASP2, CLEC11A, CLIC1, CLIC4, CLIC6, CLTA, CLTB, CLTC, CLU, CMPK1, CMSS1, CNBP, CNN2, CNN3, CNOT12, CNPY2, COG1, COL12A1, COL14A1, COL18A1, COL1A1, COL1A2, COL3A1, COL4A1, COL4A2, COL4A3, COL5A1, COL5A2, COL6A1, COL6A2, COL6A3, COL7A1, COLGALT1, COPB2, COPG1, COPS4, COQ6, CORO1B, CORO1C, COTL1, CPQ, CPT2, CRACR2A, CRIP2, CROCC, CRTAP, CRYZ, CS, CSDE1, CSE1L, CSPG4, CSRP1, CSRP2, CST3, CSTB, CTHRC1, CTNNA1, CTNNB1, CTPS1, CTSA, CTSB, CTSC, CTSD, CTSL, CTSZ, CTTN, CUTA, CYFIP1, DAG1, DARS1, DBI, DBN1, DBNL, DCBLD2, DCD, DCN, DCTN1, DCTN2, DDAH2, DDT, DDX1, DDX39A, DDX39B, DDX3X, DLST, DNAJA1, DNAJA2, DNAJA3, DNAJB11, DNAJC8, DNASE2, DPYSL2, DPYSL3, DSP, DSTN, DTD1, DTYMK, DUT, DYNC1H1, DYNC1LI2, DYNLL1, DYNLRB1, ECE1, ECM1, EDF1, EDIL3, EEA1, EEF1A1, EEF1B2, EEF1D, EEF1G, EEF2, EFEMP1, EFEMP2, EHD2, EIF1AX, EIF2S1, EIF2S3, EIF3A, EIF3B, EIF3F, EIF3I, EIF3K, EIF3L, EIF4A1, EIF4B, EIF4G1, EIF4H, EIF5A, EIF6, ELAVL1, ELOC, EMILIN1, ENO1, ENO2, ENO3, EPB41L2, EPB41L3, EPRS1, EPS8L2, ERAP1, ERO1A, ERP29, ERP44, ESD, ESYT1, ETF1, ETFB, EWSR1, EXOC1, EXT2, EZR, F2, FABP3, FABP5, FAM114A1, FAM3C, FARP1, FASN, FAU, FBLN1, FBLN5, FBN1, FBN2, FCGBP, FDPS, FERMT2, FHL2, FKBP10, FKBP15, FKBP1A, FKBP4, FKBP9, FLNA, FLNB, FLNC, FN1, FSCN1, FSTL1, FTH1, FTL, FUBP1, FUCA2, FUS, G3BP1, G6PD, GALNS, GALNT2, GANAB, GAPDH, GBE1, GC, GDF15, GDI1, GDI2, GFPT1, GGCT, GGH, GLB1, GLG1, GLO1, GLRX, GLUD1, GM2A, GMFB, GMPS, GNAI2, GNB1, GNB2, GNG12, GNPTG, GNS, GOLM1, GOT1, GPC1, GPCPD1, GPI, GRN, GSN, GSPT1, GSR, GSS, GSTO1, GSTP1, GYG1, H1-5, H2AC21, H3C1, H4C1, HARS1, HBA1, HDGF, HDLBP, HEBP1, HEBP2, HERC1, HEXA, HEXB, HGS, HINT1, HK1, HK2, HLA-A, HLA-B, HLA-C, HMGA1, HMGA2, HMGB1, HMGB3, HNRNPA1, HNRNPA2B1, HNRNPAB, HNRNPC, HNRNPD, HNRNPDL, HNRNPH1, HNRNPH3, HNRNPK, HNRNPL, HNRNPM, HNRNPU, HRAS, HSD17B4, HSP90AA1, HSP90AB1, HSP90B1, HSPA13, HSPA2, HSPA4, HSPA5, HSPA6, HSPA8, HSPA9, HSPB1, HSPD1, HSPE1, HSPG2, HSPH1, HYOU1, IARS1, IARS2, IDH1, IGF2, IGF2BP2, IGF2R, IGFBP2, IGFBP3, IGFBP4, IGFBP5, IGFBP6, IGFBP7, ILF3, IMMT, IMPDH2, IPO5, IPO7, IQGAP1, IQGAP2, IRGQ, ITGA2, ITGA3, ITGA5, ITGA6, ITGAV, ITGB1, ITIH1, ITIH2, ITIH3, JPT1, KATNAL2, KBTBD11, KHSRP, KIF5A, KIF5B, KLC4, KNG1, KPNA2, KPNB1, KRT1, KRT10, KRT13, KRT14, KRT16, KRT17, KRT19, KRT2, KRT20, KRT5, KRT6A, KRT6B, KRT7, KRT73, KRT77, KRT78, KRT9, LAMA1, LAMA4, LAMB1, LAMC1, LAMP1, LARP7, LASP1, LCA5L, LDHA, LDHAL6B, LDHB, LDLR, LGALS1, LGALS3, LGALS3BP, LMAN2, LMNA, LMNB1, LMNB2, LMO7, LOX, LOXL2, LPP, LRP1, LRP8, LRRC59, LSM3, LSM7, LTBP1, LTBP2, LTBP4, LTF, LUM, MACF1, MACROH2A1, MAN1A1, MAN2B1, MANBA, MANF, MAP1B, MAP2K1, MAP3K5, MAP4, MAPK1, MAPK15, MAPRE1, MARCKS, MARCKSL1, MAT2A, MDH1, MDH2, MDN1, MESD, MFAP4, MFGE8, MIF, MMP1, MMP14, MMP2, MOS, MPRIP, MRC2, MSN, MT2A, MTHFD1, MTPN, MVP, MXRA8, MYDGF, MYG1, MYH10, MYH11, MYH14, MYH9, MYL6, MYL6B, MYL9, MYLK, MYO1C, MYOF, NACA, NAGK, NANS, NAP1L1, NAP1L4, NARS1, NASP, NCSTN, NDRG1, NDUFAF4, NECTIN2, NEDD8, NEFL, NEO1, NES, NEU1, NHERF2, NIBAN2, NID1, NID2, NME2, NNMT, NONO, NOP2, NPC2, NPEPPS, NPM1, NRP1, NRP2, NSFL1C, NT5E, NUB1, NUCB1, NUCB2, NUCKS1, NUCLEOLIN, NUDC, NUDT2, NUDT3, NUDT5, NUTF2, OAF, OLA1, OS9, OSTF1, OTUB1, OXSR1, P3H1, P4HA2, P4HB, PA2G4, PABPC1, PACSIN2, PADI1, PAFAH1B1, PAFAH1B2, PAFAH1B3, PAICS, PALLD, PALM2AKAP2, PAM, PAM16, PANK2, PARK7, PARVA, PBDC1, PC, PCBP1, PCBP2, PCMT1, PCNA, PCOLCE, PDAP1, PDCD10, PDCD5, PDCD6IP, PDGFRB, PDIA3, PDIA4, PDIA6, PDLIM1, PDLIM4, PDLIM5, PDLIM7, PDXK, PEA15, PEBP1, PEPD, PFDN1, PFDN2, PFDN5, PFDN6, PFKP, PFN1, PFN2, PGAM1, PGD, PGK1, PGLS, PGM1, PGM3, PHB1, PHGDH, PHPT1, PICALM, PITPNA, PKM, PLAT, PLAU, PLBD2, PLCH1, PLD3, PLEC, PLG, PLIN3, PLOD1, PLOD2, PLOD3, PLPBP, PLS3, PLTP, PLXNB2, PNP, POLD1, POSTN, POTEE, POTEF, POTEJ, PPA1, PPIA, PPIB, PPM1F, PPME1, PPP1CA, PPP1CB, PPP1R18, PPP2R1A, PPT1, PRDX1, PRDX2, PRDX3, PRDX4, PRDX5, PRDX6, PRKAR1A, PRKCSH, PRMT1, PRNP, PROCR, PROS1, PRPF19, PRSS23, PSAP, PSAT1, PSMA1, PSMA3, PSMA4, PSMA5, PSMA6, PSMA7, PSMB1, PSMB2, PSMB4, PSMB5, PSMB6, PSMB7, PSMC1, PSMC2, PSMC3, PSMC5, PSMC6, PSMD12, PSMD13, PSMD14, PSMD2, PSMD4, PSMD6, PSMD9, PSME1, PSME2, PSME3, PSPH, PTBP1, PTBP2, PTGDS, PTGES3, PTK7, PTMS, PTPRK, PTX3, PUF60, PVR, PXDN, PXN, PYGB, PZP, QSOX1, RAB11B, RAB14, RAB15, RAB1A, RAB1B, RAB2A, RAB33B, RAB35, RAB6A, RAB7A, RABL3, RAC1, RAC2, RACK1, RAD23B, RALA, RAN, RANBP1, RAP1A, RAP1GDS1, RARS1, RBBP7, RBMX, RBP4, RCN1, RCN3, RDX, REXO2, RHOA, RHOC, RIC8B, RNASE4, RNH1, RNPEP, RPE, RPL10, RPL10A, RPL11, RPL12, RPL13, RPL13A, RPL14, RPL15, RPL17, RPL18, RPL18A, RPL19, RPL21, RPL22, RPL23, RPL23A, RPL24, RPL26, RPL27, RPL27A, RPL29, RPL3, RPL30, RPL31, RPL32, RPL34, RPL35, RPL35A, RPL36, RPL36A, RPL38, RPL4, RPL5, RPL6, RPL7, RPL7A, RPL8, RPL9, RPLP1, RPLP2, RPS11, RPS12, RPS13, RPS14, RPS15, RPS15A, RPS16, RPS18, RPS19, RPS2, RPS20, RPS21, RPS23, RPS24, RPS25, RPS26, RPS27A, RPS28, RPS3, RPS3A, RPS4X, RPS5, RPS6, RPS7, RPS8, RPS9, RPSA, RRBP1, RRP7A, RTN4, RTRAF, RUVBL1, RUVBL2, S100A10, S100A11, S100A13, S100A16, S100A6, SAP18, SCP2, SDC2, SDC4, SDCBP, SDF4, SEC13, SEC22B, SEC23A, SEC31A, SEMA3A, SEMA7A, SERBP1, SERPINA1, SERPINA7, SERPINB2, SERPINB6, SERPINB8, SERPINC1, SERPINE1, SERPINE2, SERPINF1, SERPINF2, SERPING1, SERPINH1, SET, SF3A2, SF3B2, SFN, SFPQ, SH3BGRL, SH3BGRL3, SH3GL1, SHMT2, SHROOM3, SIL1, SIPA1, SLC1A5, SLC3A2, SMS, SND1, SNRNP70, SNRPD1, SNRPD2, SNRPD3, SNRPF, SNX12, SNX3, SOD1, SOD2, SPARC, SPTAN1, SPTBN1, SQSTM1, SRI, SRM, SRP9, SRPX2, SRRT, SRSF2, SRSF3, SRSF6, SRSF7, SSBP1, ST13, STC1, STC2, STIM2, STIP1, STMN1, STMN2, STOM, STRAP, STRBP, STX12, STX7, STXBP3, SUMO1, SYNCRIP, SYNE1, TAB2, TAGLN, TAGLN2, TALDO1, TARS1, TBCA, TBCB, TCP1, TF, TFRC, TGFB1, TGFBI, TGM2, THBS1, THBS2, TIMP1, TIMP2, TJP2, TKT, TLN1, TMOD3, TMPO, TMSB10, TMSB4X, TNC, TOLLIP, TPD52L2, TPI1, TPM1, TPM2, TPM3, TPM4, TPP1, TPT1, TRA2B, TRAP1, TRAPPC6B, TRHDE, TRIM4, TRIM47, TSPAN3, TSPAN4, TTYH3, TUBA1A, TUBA1B, TUBA1C, TUBAL3, TUBB, TUBB2A, TUBB3, TUBB4A, TUBB4B, TUBB6, TUBB8, TUFM, TWF1, TWF2, TWSG1, TXN, TXNDC17, TXNDC5, TXNL1, TXNRD1, UAP1, UBA1, UBAP2L, UBE2I, UBE2K, UBE2L3, UBE2M, UBE2N, UBE2V1, UBL5, UBQLN2, UCHL1, UCHL3, UFM1, UGDH, UGP2, UPF2, USP14, USP5, UTS2, VAPA, VAPB, VASN, VASP, VAT1, VBP1, VCAN, VCL, VCP, VDAC1, VIM, VPS29, VPS35, VTA1, VTN, WARS1, WBP2, WDR1, WDR77, XPNPEP3, XRCC6, YBX1, YKT6, YWHAB, YWHAE, YWHAG, YWHAH, YWHAQ, YWHAZ, ZYX
Column: pbio.3000599.s007.xlsx-RAS_SASP_Day_4-Unnamed_3
Caption: **S1 Table**  Mass spectrometry quantification for each dataset as separate worksheets in a single excel workbook.(XLSX)  Click here for additional data file

Genes (311): A2M, AAMDC, ABCC1, ABCF1, ACAP1, ACAP2, ACBD3, ACOT9, ACSL4, ACTA2, ADSL, AGAP3, AK2, AKR1C4, ALDH1B1, ALDH1L2, AOC3, API5, ARHGEF12, ASCC3, ATF7IP, ATP5PB, ATP6V1C2, AUH, AURKAIP1, BAG3, BCL2L13, BLZF1, BMS1, BTD, BTK, C7, C9orf152, CAB39, CAMK2B, CAND2, CANX, CC2D1B, CDA, CDC34, CDK16, CDS2, CFHR2, CHD4, CHMP4A, CLASP1, CLASP2, CLPX, CLUH, CMTM6, COG1, COL4A1, COL4A2, COQ6, CPOX, CPSF1, CPTP, CSE1L, CSNK1A1, CSTB, CSTF2T, CTTNBP2NL, DARS1, DARS2, DBI, DDAH1, DDX19A, DENND4A, DHFR, DIDO1, DMGDH, DNASE2, DOCK11, DOCK8, DPP4, DPYS, DST, ECD, EGF, EHBP1, EHHADH, EIF4A2, EIF4EBP1, EIF4G2, ELAVL1, ELOC, EPM2AIP1, ERCC6L, ESYT2, ETFA, FAH, FBL, FBP1, FBXL18, FHOD1, FTCD, FTSJ3, GALNS, GALNT2, GFM1, GLYR1, GMPPB, GNL2, GOLGA1, GOLGB1, GOT1, GP5, GPLD1, GPX1, GRIP1, GSTT1, GTF2F2, GTF3C5, H2AC4, HK1, HMGN2, HNRNPR, HP, HSD17B4, HSPA4L, HUWE1, IARS2, IDH3B, IFI35, IL18, IMMT, IMPA1, IPO9, IRF5, IRS2, ITGA3, ITGAV, ITGAX, ITPR1, KIAA0930, KIAA1671, KIF1B, KLC1, KLF4, KPNA1, KRT73, KRT77, KRT86, LACTB, LAD1, LAMA5, LAMP1, LAMP2, LARP7, LCK, LNPEP, LRBA, LRP8, LRPPRC, MACF1, MAP4K4, MAPK14, MATR3, MLLT1, MOB1B, MORC3, MOS, MRPL53, MRPS5, MRTO4, MSH2, MT2A, MTHFD2, MTMR12, MTMR3, MTREX, MUC13, MYO1B, NAA25, NACA, NCF2, NCOA5, NEDD1, NEK1, NELFCD, NOMO3, NONO, NOP14, NR3C1, NRDC, NUFIP2, NUMB, NUP85, NUP93, OPTN, PAFAH2, PAIP1, PANK2, PC, PCCA, PCDH1, PEPD, PFDN6, PGGT1B, PHC2, PIGK, PLEKHA7, PLSCR3, PPAT, PPID, PPIH, PPIP5K2, PPP1CC, PRKAG3, PRKAR1A, PRMT1, PROCR, PRODH2, PRPF38A, PRPF8, PRPS2, PRSS2, PSMD8, PTGES3, PTPN13, PUM2, QPRT, RAB10, RAB2A, RAB38, RAB7A, RABEP2, RAD23B, RAD50, RALBP1, RASA3, RB1, RBBP4, RBM7, RBMS2, RBP4, RICTOR, RNPS1, RPEL1, RPL21, RPL23, RPS25, RPS4Y1, RRM2B, RSF1, RUVBL1, S100A7, SAMD4A, SART1, SCAMP3, SDAD1, SERPINA1, SERPINF2, SETD3, SH3BP4, SLC33A1, SLK, SMARCA4, SNRNP200, SNRPD3, SNX9, SORBS3, SPARC, SPECC1L, SPIN1, SRI, SRP72, STIM2, SUCLA2, SULT1B1, SUMO1, SURF2, SYNPO, TANC1, TBC1D4, TBC1D7, TCAF1, TGFB1, THOC5, THUMPD1, TMEM259, TOP1, TOR1AIP1, TRAPPC6B, TRRAP, TSPAN9, TUFM, TWF1, TXLNA, TXLNG, TYMS, UBA6, UBE2V1, UBR4, UFD1, UPF2, UQCRB, URB1, USF2, UTRN, VARS1, VILL, VPS33B, VPS39, VWA8, WDR37, XPO1, YEATS4, ZCCHC3, ZNF750, ZNG1F
Column: pbio.3000599.s013.xlsx-IR-only_secretome-Unnamed_3
Caption: **S7 Table**  Inducer-specific secretome, transcriptome, and combined protein/RNA signatures for IR and RAS-induced senescent fibroblasts.IR, X-irradiation; RAS, inducible RAS overexpression.(XLSX)  Click here for additional data file

Paper: PMC6964821 (part 2 of 3)
